Paper: PMC12141694
Source: Rummagene, which extracts columns of genes from supplementary tables. Genes are given as human symbols even where the study used another organism, and not in the table's order.

Column: 41698_2025_967_MOESM1_ESM.pdf-1-Unnamed_0
Genes (8): GREM1, ARL4C, CFD, SPP1, COL5A2, GAPDH, ATF5, COL12A1

Column: 41698_2025_967_MOESM1_ESM.pdf-1-Unnamed_1
Genes (8): CST1, FN1, HOPX, SLC2A5, PLIN2, APOE, SDC1, COL1A1

Column: 41698_2025_967_MOESM1_ESM.pdf-1-Unnamed_2
Genes (8): CYP27A1, ADAM12, VSIG4, MARCO, INHBA, HMOX1, SFRP2, PRRX1

Column: 41698_2025_967_MOESM1_ESM.pdf-1-Unnamed_3
Genes (8): NUPR1, FBLN2, BNIP3, SULF1, TNF, FCGR3A, AMIGO2, MARCKS

Column: 41698_2025_967_MOESM1_ESM.pdf-1-Unnamed_4
Genes (6): LYVE1, SFRP4, CD14, KLRD1, FCGR2B, ASPN

Column: 41698_2025_967_MOESM1_ESM.pdf-1-Unnamed_5
Genes (6): MIF, CTHRC1, THBS2, LRRC15, ALDOA, JUN
